Source: Rummagene, which extracts columns of genes from supplementary tables. Genes are given as human symbols even where the study used another organism, and not in the table's order.

Genes (29): TLN1, CTNND1, RAC1, CD63, SRGAP2, CAV2, JAM3, DSC2, NECTIN2, FES, GJA3, PSTPIP1, GJB4, CAPZB, FLOT1, EFNA3, CTNNA2, CLDN6, PACSIN2, TJP1, CAV1, EPHB2, EFNA2, CDH1, JUP, CDC42, VPS28, ARRB1, DNMBP
Column: mbc-30-2124.nxml--Unnamed_1
Caption: chain and EZR (membrane–cytoskeletal linker ezrin), did not affect cell-to-cell spread in our screen (**Table 1**)  Combined results from the primary and secondary RNAi screensGene symbolCAV1CAV2PACSIN2RAC1FLOT1ARRB1CD63CDH1CTNND1JUPDSC2EFNA2EFNA3EPHB2GJB4GJA3TJP1CLDN6FESDNMBPSRGAP2VPS24CTNNA2CAPZBCDC42VPS28JAM3PVRL2TLN1PSTPIP1

Genes (114): ARPC4, RDX, DNM3, GJA3, GJA4, PACSIN2, GJB5, CD9, PCMT1, JAM3, VCL, EFNA4, EZR, GJA5, SH3GLB2, ASAP1, EPHB2, TRIP10, EFNA2, VPS4B, DSC3, CLTC, DNM2, WASL, MTSS2, GAS7, SRGAP1, NOSTRIN, PSTPIP1, TLN1, GJB4, ICAM1, CAV2, CLDN2, PACSIN3, GJD3, DSG2, FLOT2, CTNNA1, RAB5A, CDC42, JUP, GJB6, BAIAP2, GJA1, EPHA8, FNBP1L, CAV1, AP2M1, DSG4, CD81, FNBP1, TSPAN4, AP2B1, EFNB2, FES, DSC2, TJP1, CTNNA2, RHOC, TSG101, CD2AP, EPHA3, CLDN1, NECTIN3, PCDH12, CLDN12, CDH1, GJC1, ARF6, CDH2, SRGAP2, EPHB3, CTTN, RAC1, FLOT1, ARRB1, DSP, GJB2, EPHA7, CD151, CTNND1, VCAM1, CAVIN2, CAVIN1, TLN2, JAM2, EPHA2, VPS28, NECTIN2, OCLN, CD63, F11R, MTSS1, EFNA5, FER, CTNNB1, EFNA3, HGS, CD44, ARRB2, EPHA1, CLDN9, CLDN6, DNMBP, CAPZB, GJB3, EFNB1, SH3GL1, PSTPIP2, RHOA, SNF8, DSG1, MSN
Column: mbc-30-2124-s002.xlsx-Primary_RNAi_screen-Unnamed_2; mbc-30-2124-s003.xlsx-Table_S1-Unnamed_1
Caption: Click here for additional data file

Paper: PMC6743452
